Paper: PMC7131892 (part 143 of 222)
Gene lists read by software from the paper's tables and supplementary files (Rummagene). Names were converted to human gene symbols, whatever the organism studied; row order is not kept.

Column: NIHMS1554664-supplement-Sup_DataSet_4.xlsx-GO_PD_AB-Unnamed_94
Genes (44): ABCG5, ADRA2A, ARRB2, ATAD2B, ATP6V1B2, BMP3, CCL8, CNR1, COL7A1, CTLA4, DNAJC6, DRD2, ELFN1, ENOX1, FEZF1, GAPDH, GGA3, GOT2, GSTM2, HMG20A, HPS4, HSPA8, IFIT5, KANK2, KCNE3, MAP3K10, METTL3, MTOR, OVOL2, P2RX4, PDE6A, PI4KB, PLAA, PPP1R2, PRKCA, PSMF1, RAB5A, ROM1, SUFU, TADA3, TRPS1, TSHZ3, UBE3A, XRN1

Column: NIHMS1554664-supplement-Sup_DataSet_4.xlsx-GO_PD_AB-Unnamed_95
Genes (43): ABCA8, ACAD9, AMBRA1, AP5S1, ARRDC4, ASAP1, ATG12, ATM, BGLAP, BMP6, CCL1, CHRAC1, CSF3, DRD3, DSTYK, EGR1, EIF4A3, EIF6, ENY2, GDF5, GPM6A, MAPK13, MAPK8IP1, MAS1, MRTFB, NCBP2, NT5C1A, PDE6B, PHF21A, PIP5K1A, PRKAR2A, PSD4, PSMB2, RNF144B, RNF7, SLIRP, TMC2, TRIOBP, TRMT61A, UGT2B11, USP19, VEGFA, ZC3H12A

Column: NIHMS1554664-supplement-Sup_DataSet_4.xlsx-GO_PD_AB-Unnamed_96
Genes (43): ADRA1A, AFDN, AKT1, AQP11, AS3MT, ASF1B, BAG3, BECN1, BICD1, CCL28, CISH, CLVS2, COL1A1, EIF5AL1, EPHB2, FANCI, FBXO11, GDF6, GNAT2, ID1, ITGB1, KCNH1, KDM3B, KLHL18, KMT2D, KNG1, MAGI2, MICAL1, MICALL1, PLPPR5, PREX1, PRKCD, PROM2, PSPC1, RRP9, SDCBP2, SLC13A5, SLC67A1, TADA2B, THRB, TMEM175, TRIM37, TRIM63

Column: NIHMS1554664-supplement-Sup_DataSet_4.xlsx-GO_PD_AB-Unnamed_97
Genes (42): BANK1, BARD1, C9orf72, CACNA1A, CARM1, CCL28, CDK5RAP3, CRY2, DDN, DZIP1, EGR1, EPHA7, FLRT3, FZD1, GTF3C2, HAX1, HRG, KIF3A, KLHL24, LTBR, LY96, MCF2L, MPV17L2, NOP53, PCDH15, PF4V1, PIN1, PLPPR4, POU4F2, PPP1R26, RAET1E, RHOT1, RPS2, RTKN, SBF1, SERPINE2, SLC26A2, SQSTM1, STEAP4, TARDBP, VCPIP1, ZCCHC4

Column: NIHMS1554664-supplement-Sup_DataSet_4.xlsx-GO_PD_AB-Unnamed_98
Genes (41): AMIGO1, ANGPT1, ARRB2, BIRC6, BST1, EIF3F, GPM6A, HCRTR1, HERC6, HNF1A, KLF1, LAMP5, LRSAM1, MED13, MERTK, MRTFA, MYO1B, NCAPH, NRG1, NYAP2, PCMTD1, PDGFB, PEX14, PIK3CA, PPP6C, PTH, RABGEF1, RAC1, RARA, RPS15, RPS6KA4, SERPINI2, SKI, SLC6A3, SYK, TEC, TPI1, TRAF2, UGT1A9, VIL1, WFIKKN1

Column: NIHMS1554664-supplement-Sup_DataSet_4.xlsx-GO_PD_AB-Unnamed_99
Genes (41): AICDA, AKT1, BAIAP2L2, BIRC6, BLK, CALCA, CD68, COL7A1, DMTN, EPS8, GBP2, HDAC5, HERC5, HNRNPR, HOMER1, HS3ST2, IL6, KCNIP1, KDM6B, LAMTOR1, LPCAT1, MARCHF8, MGMT, MYO7A, MYOG, PDC, PDGFC, PPP1R3C, RABGEF1, RASL11B, SAMSN1, SEM1, SGSM3, SLC39A10, SLC47A1, TFPT, TSHZ3, UFSP1, UGT1A1, WDR75, ZNF593

Column: NIHMS1554664-supplement-Sup_DataSet_4.xlsx-GO_PD_AB-Unnamed_100
Genes (42): ABHD17A, BCL10, BMP10, BTBD3, CSF2RB, DARS1, DPH3, DUSP1, ELL, EPHB3, FARP1, FEZ1, GATA4, HTT, IFT172, KLC1, MINDY2, MYO1B, MYOG, NAPEPLD, NEK1, NFKB1, OPN4, PDCL3, PELI2, PIK3R1, PLA2G2F, PRKCI, PTPRF, RNF19B, RNF8, RPL5, SDHAF4, SELPLG, SFXN5, SHMT1, TMT1B, TSC1, TWSG1, UCHL1, UCHL5, UGT1A8

Column: NIHMS1554664-supplement-Sup_DataSet_4.xlsx-GO_PD_AB-Unnamed_101
Genes (41): ADAM15, ANGPT1, ANKS1B, ARNT, BAG2, BCAN, CALM1, CBX3, DLX5, EGFR, FARSB, FBXO2, FCER1G, FSTL1, GAD1, GIPC1, IL1R2, IL23A, IL2RB, ITGA5, JAM3, MAP2K5, NEUROG3, NPEPPS, PIP4K2A, POC1B, PPP3CC, PSMA1, RAB11FIP1, SERPINC1, SLC25A38, SNX6, SYT5, THY1, TRMT61B, UGT1A10, VPS45, WFS1, WNT3A, YOD1, ZC3H12A

Column: NIHMS1554664-supplement-Sup_DataSet_4.xlsx-GO_PD_AB-Unnamed_102
Genes (41): ABR, ARK2C, BAG4, BIRC6, CAMP, CDKN1C, ENAH, EPHB2, EPHX2, FBXO6, FGF5, GNA14, H2AZ2, HEYL, HIP1R, INHBA, LDLR, MEGF11, NSUN4, NTRK2, PACRG, PALLD, PEX19, PKN1, PPARGC1A, PPP1R14C, PRKCB, PTCH1, RALB, RANGAP1, RPS6KA1, SLC25A26, SPOPL, TLN1, TRAPPC8, TRPV4, TSLIG3B, ULK3, USP18, USP6, WNT1

Column: NIHMS1554664-supplement-Sup_DataSet_4.xlsx-GO_PD_AB-Unnamed_103
Genes (41): ACY1, ARFIP2, ARL6IP5, B2M, BBS5, BUD31, CUL9, DARS2, DTL, EPHA4, EPHB1, FGF2, GATM, GDF15, GDF9, GHRL, GSN, GZMA, IFNA21, KIF25, MAPT, MTOR, NCOA5, NEDD8, NUMB, OTUD4, PPP1R8, PTPN6, RPAP2, RWDD1, SEPTIN12, SKI, SKP2, SOS2, TWIST1, UBE3D, UNC13A, USP7, WIPI2, YIPF2, ZBTB7B

Column: NIHMS1554664-supplement-Sup_DataSet_4.xlsx-GO_PD_AB-Unnamed_104
Genes (42): APOA1, ARPC2, CABP1, DAAM1, DHCR24, EGF, EGR2, FAF2, FSHB, FZD1, KLHDC3, LANCL2, MAP1LC3B, MAPK14, MCRS1, MDFI, NFKBID, NLRX1, NR1I2, NT5C3A, OLFM1, PHACTR4, PINK1, PLCH2, POLR1G, PROM2, RDH13, RPL23, RPS27A, SLC30A8, SLC38A2, STARD3, TBXT, TNFAIP3, TNIP1, TRAF3, TRMT112, TRPC6, TRRAP, TTBK1, UGT1A7, ZNHIT1

Column: NIHMS1554664-supplement-Sup_DataSet_4.xlsx-GO_PD_AB-Unnamed_105
Genes (41): ADAR, ADORA1, AGTPBP1, ATP13A2, BHLHE41, BMP5, BMPER, BTRC, CEP131, ELL2, EXOC4, EZH2, FBXL5, FGF7, IL18, ITGA1, KCNB1, KDM2A, LRP5, LRRK2, MARCHF1, MEPCE, MTSS2, PDE1B, POSTN, PSME3, PSMF1, RHOC, RIN3, SET, SMAD5, SNCA, SOX9, SRF, STAT3, THBS1, TMEM59, UGT1A4, USP17L2, VPS4A, WNT9B

Column: NIHMS1554664-supplement-Sup_DataSet_4.xlsx-GO_PD_AB-Unnamed_106
Genes (41): ACAP3, ANXA7, APLF, AREL1, ARL8B, BECN1, C9orf72, CALM3, CCR6, CDKN2A, CEP170, DMTN, EMX1, FCRL3, GTF2F1, GTF3C3, HTRA1, IGF1R, KDM4C, LAMA2, MARCHF6, MEN1, MMP19, NEUROD1, NFKBIE, NKX3-1, PARK7, PFKFB2, PIP4K2A, PPME1, PRKAR2A, RABGGTA, RHO, SLC26A2, SOCS2, SYT4, TYMS, USP17L15, USP29, VEGFA, VPS11

Column: NIHMS1554664-supplement-Sup_DataSet_4.xlsx-GO_PD_AB-Unnamed_107
Genes (41): ABTB1, ALCAM, APOA2, CSTA, DNM3, ERBIN, EXOSC3, FBXL2, FCF1, GPR12, HCRT, HIPK1, KLHL29, LAMTOR5, LRRC14, MC3R, MED1, MMRN1, NKX2-1, NOD2, NTRK3, PAK5, PLCG1, PPP1R9A, PRKCG, PSEN2, ROCK2, RPS3, S100P, SKP2, SLC22A3, SNAP25, SPINT1, SUZ12, TPCN2, TRIM21, UBXN2B, UCHL5, USP17L10, VEGFA, ZNF462

Column: NIHMS1554664-supplement-Sup_DataSet_4.xlsx-GO_PD_AB-Unnamed_108
Genes (39): ADAM30, ANGPT1, CBFA2T3, CCNA1, CENPB, CHRNA6, CNGA3, CTNND1, DAP, DCUN1D2, DNTT, ERBB2, EREG, FBN1, GNG3, HHIP, HMGA2, IGF2BP1, IHH, KBTBD7, KIF3B, MAPK8IP1, MFSD8, NLRP3, NLRP7, NSUN3, NT5C, PDPK1, PEMT, PIK3CD, PPP2R2A, RNF145, SERPINC1, SOX5, SYT11, TAL1, THBS4, TRA2B, UTP20

Column: NIHMS1554664-supplement-Sup_DataSet_4.xlsx-GO_PD_AB-Unnamed_109
Genes (39): ACTC1, ANGPT1, AP4B1, APOC1, ARHGEF7, COL4A2, CRH, DAB2, DCST1, DDB2, ELFN1, GATA3, GATA6, GOLPH3, GPCPD1, HAND1, IGHMBP2, KLHL3, MTOR, MYD88, NSUN7, OPRL1, OTUB1, PIK3AP1, PIK3C2B, PKDCC, RNF170, RPL5, RPS6KA1, RTN4, SCYL1, SLC6A18, TBR1, TENT4B, THRA, TMEM100, TP53INP1, WNT4, ZNF513

Column: NIHMS1554664-supplement-Sup_DataSet_4.xlsx-GO_PD_AB-Unnamed_110
Genes (38): ABCA1, ADORA1, APC, ARHGAP32, ARRB2, CD7, CEP78, CHRM3, CMTR2, DAB2IP, DLGAP5, EPHA2, FANCL, FGF9, GPER1, HNRNPR, IDE, IL5, ILK, INPP5F, MAP3K7, MITD1, NRG1, PDE4D, PDZRN3, PROK2, RECK, RHO, RNF20, RNF217, SIX1, SLC25A25, SMC3, TBC1D14, TNIP2, TRMT1L, UBE2Q1, VSNL1

Column: NIHMS1554664-supplement-Sup_DataSet_4.xlsx-GO_PD_AB-Unnamed_111
Genes (37): ABL2, ADORA1, AMHR2, ANXA1, AQP5, CBX1, DRD2, EXO1, GPSM1, HP1BP3, ID1, IHH, INHBB, INPP5E, KCNC2, KIT, LGALS9, METTL23, MTERF4, NTS, NUTF2, PIK3R5, RBBP6, RBPMS2, SCO1, SELENOK, SGPP1, SH3RF2, SHPRH, SPINK4, SUMO1, TENT2, TMEM14B, TNFRSF10B, TPP1, USP30, WNT5A

Column: NIHMS1554664-supplement-Sup_DataSet_4.xlsx-GO_PD_AB-Unnamed_112
Genes (38): CACYBP, CD164, CDKN2A, CDKN2C, CSTA, CTLA4, CXCL3, CXCL8, DRD2, DYRK3, GREM1, HCN1, IL18R1, IL20RB, KLHL40, KLHL7, LARS1, MAP3K7, NR1D1, P2RX4, PARD6A, PDPN, PEX19, PIP4K2C, PTPN13, PTPRB, RPL5, SETD2, SIX3, SLC27A4, SLC7A11, SMARCA4, SMARCD2, SNX14, USP15, VAV1, WNT5A, ZC3H12A

Column: NIHMS1554664-supplement-Sup_DataSet_4.xlsx-GO_PD_AB-Unnamed_113
Genes (38): ADGRE1, AKTIP, CA4, DISC1, DRD3, DYSF, EFNA3, F13B, FBXO10, HOXD10, IL18RAP, ITIH5, KAT2A, MICAL1, NDUFAF2, PAXIP1, PCDH15, PLXNB1, PODXL2, PPBP, PRKCG, PTPN12, PTPN22, RAB11FIP5, RNF11, RPL5, SCAMP3, SMYD3, SPINT2, TACC2, TRMT13, TSC2, TTC8, UBB, USP15, VCAM1, WNT10A, ZC3H12A

Column: NIHMS1554664-supplement-Sup_DataSet_4.xlsx-GO_PD_AB-Unnamed_114
Genes (37): ABI1, ADORA2A, ATG16L2, ATIC, C8G, CXCL1, DGKQ, DHX34, EPHA5, F2RL1, GGA2, HAS2, ID2, IL1A, MDM2, MFN2, MSX1, MYOD1, NFASC, OTUD4, PEDS1-UBE2V1, PI3, RECK, RNF111, RPAP2, SCLT1, SLC25A4, SOST, STYXL1, SUPT6H, TGFBRAP1, TMBIM1, TMT1A, TTYH1, TUB, UBC, VPS36

Column: NIHMS1554664-supplement-Sup_DataSet_4.xlsx-GO_PD_AB-Unnamed_115
Genes (37): ATF2, ATF4, BLZF1, CCL20, CDK5, CLRN1, CPAP, CTNNB1, DMXL2, EGFR, FGG, GHRL, GPER1, HNRNPA2B1, HOOK3, IFI16, NKX2-1, NLRP10, NR5A1, PDE11A, PDGFC, PHF12, PINK1, RBPJ, RNF114, RNF144A, RRM1, RYK, SCYL2, SEMA7A, SETD4, SLPI, SOX15, SPINK4, TOR1A, UBAC2, USP37

Column: NIHMS1554664-supplement-Sup_DataSet_4.xlsx-GO_PD_AB-Unnamed_116
Genes (38): AGO2, AJUBA, ANXA3, APPL2, ARF4, ATG4B, C1S, DNALI1, EPHA1, FAM86B1, FGB, GIPC1, GNA12, HJV, HTRA1, MED20, MIDN, NDRG1, PFKM, PHOX2B, PLPPR3, PRDX6, PTF1A, SENP2, SERPINA12, SKIL, SLC13A3, SUMO1, TLN1, TPH1, TRIM36, UCN, UNC13C, USP30, USP44, WFDC3, ZAP70, ZER1

Column: NIHMS1554664-supplement-Sup_DataSet_4.xlsx-GO_PD_AB-Unnamed_117
Genes (38): AANAT, ACTL6A, AK3, ANAPC1, ARHGEF10, ARL13B, CCL11, CLIC4, DNAI4, ERLIN2, FBN1, GABARAP, IFNE, ITGA4, ITIH5, KIF20B, KLHL31, LEF1, MOCS3, NLRP7, NRL, PARK7, PINK1, PIP4K2C, PPARGC1A, PRKCD, ROR2, RPA2, RTP3, S100P, SDCBP, SERPINB6, SMPDL3B, SMYD4, SYNCRIP, TTPA, VPS28, VPS36

Column: NIHMS1554664-supplement-Sup_DataSet_4.xlsx-GO_PD_AB-Unnamed_118
Genes (38): ADGRV1, ANTXR1, ARHGEF18, ASH2L, ATF6, BCDIN3D, C4BPA, CDKN1A, CEBPB, CHD7, CHRNB2, DDX27, DDX6, EXOC6, FBP2, FEZ2, GRB14, GREM1, IFNA5, IRF7, ITM2B, JUND, LONRF1, LRPAP1, MED1, MYOF, NTRK2, NYAP1, OPRD1, OS9, PEX5, PKIG, PNOC, PTPRK, SLC33A1, TANK, THBS1, UBXN1

Column: NIHMS1554664-supplement-Sup_DataSet_4.xlsx-GO_PD_AB-Unnamed_119
Genes (38): ABHD17C, ANXA7, ASCL1, ASS1, BDKRB2, C4BPB, CABYR, CCL19, CDK5, CRIM1, CYGB, DGKZ, DHX9, DSCAM, FBXL18, G6PC1, GAA, GATA5, HAND2, IRS1, LILRB4, MPHOSPH10, NFKBID, NKX3-1, NPFF, RAD51AP1, RBCK1, RPL23, SMAD1, SMAD6, STAM, TACR1, TACR3, TBC1D17, TRIM62, UBE2B, WDR5, ZYG11B

Column: NIHMS1554664-supplement-Sup_DataSet_4.xlsx-GO_PD_AB-Unnamed_120
Genes (38): AQP5, ARHGEF2, CCSAP, CSH1, DMRTA2, EMILIN1, FER, FN1, HECTD3, HEY1, HTR2B, IL40, INSR, IRS1, LAMB2, LGALS9, MAP3K12, MFGE8, MYD88, NEK6, PCMTD2, PEF1, PI3, PKIA, PPP6R1, PTPRE, RAB33B, RNF20, RRP36, SERPING1, STAT3, TIMELESS, TMC1, TNFSF14, TOP2A, TRIM28, USP20, VSTM2A

Column: NIHMS1554664-supplement-Sup_DataSet_4.xlsx-GO_PD_AB-Unnamed_121
Genes (38): ANKRD27, CD14, CPSF6, CST8, DACT1, DLX1, DNMT1, FBXL12, FERMT3, FSHB, GAP43, GATA4, HTRA3, IFNA2, IL1R1, INAVA, INPPL1, JAGN1, LPIN3, MAD2L2, MERTK, METTL6, MSTN, POLG, PROM2, PSMB7, PTK2, RARG, RELA, RNF111, SEPTIN12, SFTPB, SLC1A7, SLF2, SLPI, SYNPO2, VPS45, XPO5

Column: NIHMS1554664-supplement-Sup_DataSet_4.xlsx-GO_PD_AB-Unnamed_122
Genes (38): AARS2, ADRA2A, ARF6, AS3MT, B2M, CHD4, CILP, CLDN1, CTH, DENND3, EVC2, FAAP24, GRAP, HMGB1, IL10, IQGAP1, MYC, ODF1, PELI3, PPARG, PPP1R3D, PSMF1, PTAFR, PTGER4, PTPRM, RABEPK, RCHY1, RNF166, ROR2, SDC1, SOCS6, SOSTDC1, TCP1, TMEM108, UBR4, UBXN2A, WFDC3, ZCCHC14

Column: NIHMS1554664-supplement-Sup_DataSet_4.xlsx-GO_PD_AB-Unnamed_123
Genes (38): APBB1, BBS1, CD34, CEBPB, CLU, CSKMT, CST11, DAB2IP, DHX30, DTX3L, EPHB1, FBN2, FBXL16, FBXW5, FSHR, FZD4, GRIN2D, ID3, IL27, IL33, ITPR1, KATNB1, KIAA0319, LEMD3, NKX3-1, PCTP, PDE6A, PER2, RAB1B, RIOK1, RSPO1, SAXO1, SERPINB6, SLC15A2, SLIT2, SOS1, SUDS3, TRAF6

Column: NIHMS1554664-supplement-Sup_DataSet_4.xlsx-GO_PD_AB-Unnamed_124
Genes (36): ACVRL1, ADCYAP1, AMFR, ASF1A, ATG13, CABP4, CD58, CXCL10, EEF1E1, EIF2B5, FLI1, FLRT3, GOLGA2, IL17D, KIF5A, MTHFR, MYO1A, PDGFD, PDZK1, PPARG, PRKAA1, PTK2B, RGMB, RIPK1, RNF112, SDCBP, SLC6A20, SPN, TLR6, TNFSF4, TNPO2, TPTE2, TTN, WNT1, ZC3H12A, ZCCHC2

Column: NIHMS1554664-supplement-Sup_DataSet_4.xlsx-GO_PD_AB-Unnamed_125
Genes (37): ANKRD33, APP, ATRAID, CD2, CFAP418, CHRM3, CLTB, CXCL11, EPHA5, GDF9, GTF3C4, GZMM, HERC2, IRX5, JAK3, KDM6B, MYBBP1A, PARP14, PIGK, PIK3CD, PML, PPARD, PRDX5, PROX1, RPL23, SENP2, SLA, SLC27A4, SMCR8, SPOP, STAMBPL1, UBE2J2, UBE2N, UCP2, USP8, VWC2L, WNT3A

Column: NIHMS1554664-supplement-Sup_DataSet_4.xlsx-GO_PD_AB-Unnamed_126
Genes (37): ADCY10, BARD1, CAV1, CCL13, CD48, CIDEA, CXCR4, FGF18, FURIN, GNA14, GNL3, GTF2F1, HMGN3, IFNA1, LRPPRC, MUC20, NECTIN3, P2RY1, PCNA, PDE6B, PPEF2, PTEN, PZP, RNF26, RUSC1, SERPINF1, SLC25A32, SMAD2, SNX27, SPPL2A, SRD5A1, TBP, TMC8, TNFSF14, TRIM28, TTYH1, ULK1

Column: NIHMS1554664-supplement-Sup_DataSet_4.xlsx-GO_PD_AB-Unnamed_127
Genes (37): AGO3, ANXA9, ARHGAP45, CLEC4C, CLVS1, CST8, CTNNB1, DDC, DEFB114, DGKI, DUSP26, EGFR, FBXL13, FOLR2, HCN3, HK1, HNRNPD, IL20RB, IMPDH2, MAD2L1, MEN1, MET, MRAP, NRG1, PADI2, PLCB1, RASGRP1, RPL5, SCARB2, SRF, TGFB1I1, TNFAIP3, UBE2O, UBE4B, USP8, WFIKKN1, XIRP1

Column: NIHMS1554664-supplement-Sup_DataSet_4.xlsx-GO_PD_AB-Unnamed_128
Genes (36): ANAPC10, ARTN, BRD8, CLIC4, DEFB4A, EGR2, ETFBKMT, FBXO27, FJX1, GBA1, GOLPH3L, GPR157, HYDIN, KIT, MAPK11, MCPH1, NGB, PCNA, PCSK9, PHF21A, PSEN2, PSMF1, PTPN11, PTPN22, SBDS, SELP, SGK1, SH2D1B, SOX11, TBC1D13, TRAF3, USF1, VIL1, VPS33A, WDR20, ZFHX3

Column: NIHMS1554664-supplement-Sup_DataSet_4.xlsx-GO_PD_AB-Unnamed_129
Genes (37): ADRB2, ANTXR1, BMAL1, CCNF, CSTL1, DAND5, DDN, DMTN, DRC1, DYRK1A, EMG1, HYAL3, LEP, MTOR, NT5E, OTUD4, PAWR, PDPK1, PGF, PKD2, PML, POLR3G, PRNP, RAB39A, RAB5A, RIC1, SLC17A8, SLC18A2, SNCA, SSC5D, STYXL1, TACC1, TTC5, TUBA1B, UBE2D2, USP3, VPS37B

Column: NIHMS1554664-supplement-Sup_DataSet_4.xlsx-GO_PD_AB-Unnamed_130
Genes (37): ACTL6A, ARRB2, BHLHE40, BOC, CA8, CCDC66, CD247, CDC20B, CFAP251, CIB1, CST11, DCXR, EPCAM, FCER1G, FURIN, GATA2, IL1RAP, INSL5, INTS11, KBTBD4, KCNE1, MYO10, MYOCD, NFIB, NRG2, PACS2, RAD50, RGMA, RGP1, SCAMP2, SIN3A, SLC6A5, SMPD2, SPINK2, SYVN1, TRAF7, TRIM32

Column: NIHMS1554664-supplement-Sup_DataSet_4.xlsx-GO_PD_AB-Unnamed_131
Genes (37): AMN, ARHGAP26, ARHGAP35, ARRB2, ATG9B, BBS1, CD28, CDK5, CSRP1, FBXW9, FGF17, GATA4, IPPK, LIME1, MACROH2A1, MXI1, NKX2-3, NKX2-5, NLGN1, NTPCR, NTRK2, P2RY1, PARN, PCID2, PEDS1-UBE2V1, POT1, PTCH1, RAPGEF1, ROCK2, RP1L1, SNCA, SRC, TOM1L1, TP53, TRIM58, YOD1, ZFPM1

Column: NIHMS1554664-supplement-Sup_DataSet_4.xlsx-GO_PD_AB-Unnamed_132
Genes (37): ACTR8, ADIPOQ, ANXA2, BMP8A, CDKN1A, CFAP157, COL4A1, CRHBP, CXCR2, DRD2, DVL1, ERBB4, FGFR4, FOXK2, GALR1, GRK1, LILRB3, MTNR1B, MYO7B, NR5A1, PELI1, PRDX5, PRKRIP1, PSD2, RTP1, SCUBE1, SFRP5, SLN, SMAD4, SMARCA4, SMPD4, TEK, TOB1, TRIM21, VCP, VPS53, ZSWIM2

Column: NIHMS1554664-supplement-Sup_DataSet_4.xlsx-GO_PD_AB-Unnamed_133
Genes (37): APTX, ATP6V0C, BAG5, BCL2L12, CD320, CENPA, CFI, CLOCK, CLTC, DGCR8, DNMBP, ENPP2, F2, F2R, FBXO41, FEZ1, IFT140, JAK1, LRRC4, MAPT, MORN4, MSX2, NOG, NPC1, NPPA, PLA2G7, PPP1CA, PRDM16, RPL23, SMAD4, SQSTM1, TENM2, TNFSF18, TOB2, TRIM5, VAV2, ZNF675

Column: NIHMS1554664-supplement-Sup_DataSet_4.xlsx-GO_PD_AB-Unnamed_134
Genes (37): ADAMTS13, AKT1, APTX, ARPP19, ASCL1, BECN1, CLN3, DDR2, DYNLT1, FBXO40, FGD2, GAP43, GDF3, HCLS1, IDH2, INO80B, IRAK4, KIRREL3, LAT, LMBRD1, NAPEPLD, OSGEPL1, PDGFRA, PRKCG, PSMA5, RAB11FIP2, RMC1, SLC4A5, TAFA3, TMEM17, TNFSF11, TNFSF18, TNKS, TRIM44, UBE2G1, UCN3, XCL1

Column: NIHMS1554664-supplement-Sup_DataSet_4.xlsx-GO_PD_AB-Unnamed_135
Genes (37): CCL13, CDKN2D, CGN, CIB1, CLVS2, DIO3, DIXDC1, DTX3L, ELL3, ETS1, F2R, FBXO44, FGF8, FOXN4, GAS6, GDNF, GOLGA2, HTRA2, IFI6, IFNA7, KCNJ11, KNCN, LRRK2, MAP3K3, NPC1, PKDCC, PLCB2, RAPH1, RPL11, TAF12, TIAM2, TMPRSS6, TNFRSF10B, TRAF2, USP21, WFIKKN2, ZNF385A

Column: NIHMS1554664-supplement-Sup_DataSet_4.xlsx-GO_PD_AB-Unnamed_136
Genes (37): ANXA1, BMP8A, CDKN1C, CHUK, CNP, DDIT3, DIPK2A, DISC1, F13B, GNRH1, HERC2, ICE2, IFNA14, JAKMIP1, LEFTY2, MAP1LC3C, MED10, MINDY1, MIXL1, NOD2, PPM1B, PTK2B, PZP, RAB3B, RNF168, RYK, SMARCC2, SNX27, SNX30, SPRY4, STAT1, TBC1D12, TNFSF11, TOPORS, TREML1, VWC2, ZNRF3

Column: NIHMS1554664-supplement-Sup_DataSet_4.xlsx-GO_PD_AB-Unnamed_137
Genes (36): APOC1, ARL6IP1, C9orf72, CDK4, CFAP221, CLU, CSF1R, CTSK, EPX, ERCC4, FBXW12, FEZF2, IFNA17, KDM3A, KPNB1, MCL1, MYO6, MYOD1, NCOA2, NPW, NXN, PARD3, PARP1, PDE5A, PDPN, PDZK1, PRKCD, RD3, RNF122, RPS27A, SKOR1, SMURF1, SOCS1, UBA52, UBE2G2, WFIKKN1

Column: NIHMS1554664-supplement-Sup_DataSet_4.xlsx-GO_PD_AB-Unnamed_138
Genes (37): ANAPC10, ANKS4B, ASXL2, ATG9A, BBS5, BST2, CCR2, COPS5, CTNNB1, DHX9, H3-3A, IFNA4, JPH2, KRI1, MED6, MST1R, MYO1C, NEDD8, NPB, NRGN, OPA1, PFN1, PPA2, PRKN, RHOB, RPS27A, RUBCN, SIGMAR1, SLC22A13, SOS1, SOX11, TIPE3, TRIM33, UBE2V1, USP3, VIL1, ZFP36L1

Column: NIHMS1554664-supplement-Sup_DataSet_4.xlsx-GO_PD_AB-Unnamed_139
Genes (36): ARHGEF15, BMI1, DLX1, DNALI1, DOC2A, FFAR4, GATA6, IGLL5, IL3, JUN, LILRB4, MARCHF8, MYH6, NGDN, NKX2-1, NTRK2, ORC2, PDE6H, PIK3CA, POR, PRKCD, PTCH1, RPS27A, SAG, SLC34A3, SLC6A4, SNCA, SNCG, TBC1D10C, TRIM25, TRIM28, UBXN2B, USP53, VHL, WNT3A, ZFP36L1

Column: NIHMS1554664-supplement-Sup_DataSet_4.xlsx-GO_PD_AB-Unnamed_140
Genes (35): ANXA5, ARAP1, ATP5IF1, BTRC, CSF2, CTNNBIP1, CXCR4, DTD2, FEM1B, HES5, IFNA2, IFT122, INSIG1, IRS2, NAF1, NR5A1, NRG1, PARD3, PELP1, PTPRQ, RNF138, RNF2, RORB, SKP2, SLC19A1, SPINK2, STAR, SUMO1, TIRAP, TMEM108, TMEM231, TRAF3, TSPEAR, VPS16, YWHAE

Column: NIHMS1554664-supplement-Sup_DataSet_4.xlsx-GO_PD_AB-Unnamed_141
Genes (35): ADORA2A, ADRB2, ARIH1, AURKB, BMPR2, CAT, CD244, CDKN2B, DUSP6, FBXO21, FGD2, FZD4, GTPBP3, HCRTR2, IRGM, ITPR1, LRP8, MAGI2, MUC20, NFE2L2, PDCD1, PDE2A, PIP5K1C, RANGRF, RGS10, RHO, RYR2, SH3BP5, SHH, SLC26A6, SYK, TNIP1, TP53, UBE2G1, VIP

Column: NIHMS1554664-supplement-Sup_DataSet_4.xlsx-GO_PD_AB-Unnamed_142
Genes (35): ARRB1, ASAP1, BTBD3, CENPX, CHAC1, CLVS2, DRD2, EPS8L2, FZD6, HHIP, HMGB1, HOXA7, HTR5A, LRRC4B, MAPT, MDM2, MELK, MFRP, MINDY3, MSH6, MTMR6, NSUN5, PARD3, PDZK1, PRR5, RTP5, SMURF1, TAS2R46, TLK2, TMIGD3, TNFAIP1, TRIM44, VMA12, ZFPM1, ZNF750

Column: NIHMS1554664-supplement-Sup_DataSet_4.xlsx-GO_PD_AB-Unnamed_143
Genes (34): ADIPOQ, AK8, BMPR2, CBX4, CDKN2A, CDKN2D, CHD5, CHMP4A, CHP1, ENTPD5, FEZ1, IFT20, KLHL36, MMP7, MPPE1, NCKAP1L, NF1, NME1, NOD2, OXTR, PPP1R1B, RPL27, RWDD3, SKI, SLC22A1, SLC26A7, SSH2, SYK, SYT11, UBB, UBC, WEE1, WNT7B, ZEB1

Column: NIHMS1554664-supplement-Sup_DataSet_4.xlsx-GO_PD_AB-Unnamed_144
Genes (33): ALAD, ANKRD1, AXL, BST2, CCDC68, CLEC1B, DBH, ENPP7, FBXL8, G6PC3, HTR6, KCNA2, KCNJ11, LHCGR, LIN28A, NTRK2, OTULIN, PARK7, PCBP2, PODNL1, PRDM15, RAB34, RASA2, RGMA, RNF139, RNF187, SEMA4D, SKOR2, SPART, TAOK2, TAS2R43, TWIST1, UTS2B

Column: NIHMS1554664-supplement-Sup_DataSet_4.xlsx-GO_PD_AB-Unnamed_145
Genes (32): BTBD2, CDH8, DUSP15, FCGR1A, FEZ1, GART, HDAC1, HPS6, IFNA2, IMPA2, LEFTY1, LMO7, MAP2K1, NEUROG3, NR1H2, PEAR1, PREX1, PRKCE, RERE, RNF181, RRP8, RUVBL2, S100A14, SERPINF1, SIX3, SLC25A22, SPATA13, SUN5, TBC1D9, UCHL1, ZFYVE9, ZNF675

Column: NIHMS1554664-supplement-Sup_DataSet_4.xlsx-GO_PD_AB-Unnamed_146
Genes (32): CIB1, DNAAF19, FOXD1, GPM6A, GPS2, GRSF1, HSPBP1, IGF2BP1, IL2, ILK, KCNJ10, LRRK2, MSTN, NOG, NT5C3B, PSAP, PSMA8, PTEN, PTGIS, RNF144A, RNF144B, ROR2, SDC4, SETDB1, SFPQ, SNX22, SPN, TIRAP, TMEM129, TRIM21, UBC, ZP3

Column: NIHMS1554664-supplement-Sup_DataSet_4.xlsx-GO_PD_AB-Unnamed_147
Genes (31): ADAM17, ANGPTL3, APOD, CDK7, DLX1, DNM3, FBXO11, HNRNPD, KCNA6, LMX1A, NOCT, PDCD1LG2, PLCG1, PLPP2, PRKCB, PTK2, RAF1, RAPGEF2, RELA, RELN, RILP, SLF1, SUMO3, TAF7, TMEM163, UBE2E3, UCHL5, USP43, WIPI2, WNT1, WWOX

Column: NIHMS1554664-supplement-Sup_DataSet_4.xlsx-GO_PD_AB-Unnamed_148
Genes (30): ACP4, AGAP1, BARD1, BMPR1B, C2CD3, COMMD1, EDN3, EHD1, ETV3, HES5, HSPBP1, IL1B, MCOLN2, NF1, NF2, NRG4, OTUD6B, PEX13, PTPN11, PTPN22, PTPRO, RBM46, RTP2, SERPINF1, SETD7, THUMPD3, UBE2E1, VKORC1, ZFP36L2, ZFP90

Column: NIHMS1554664-supplement-Sup_DataSet_4.xlsx-GO_PD_AB-Unnamed_149
Genes (31): AGO4, ALK, ANXA4, APC, ARHGEF17, ARL13B, BOLL, CALM1, CDCA5, CEACAM8, EPB41, EPS8, FOXA2, FSCN2, HECW2, IFIT1, LDB1, MTTP, NEUROD1, PADI2, PDGFA, PTPRF, PTPRK, SCO1, SERPINF2, SLC17A8, SPINK5, UBB, UBXN2A, USP25, WNT3A

Column: NIHMS1554664-supplement-Sup_DataSet_4.xlsx-GO_PD_AB-Unnamed_150
Genes (31): ARID1A, DAB2, DTX1, EOMES, GLMN, HERC3, HNRNPU, INSR, LONRF2, LY96, MADD, MAFB, NDUFA9, NGF, NKX2-2, NMS, NRSN1, NTRK1, P2RY12, PPARA, PRUNE1, PWP1, SHTN1, SLC47A2, SPINK5, SVIP, TAPT1, TREM1, USP16, ZEB1, ZFYVE28

Column: NIHMS1554664-supplement-Sup_DataSet_4.xlsx-GO_PD_AB-Unnamed_151
Genes (31): ANXA1, ARHGAP35, ARL4C, BABAM2, CCL27, CENPF, CXCL6, DDX56, DUSP10, EXPH5, HERC6, INPP5F, LAMTOR5, LILRB3, LRRK2, MAP3K11, P2RY1, PIM3, PRR5L, RABGEF1, RBCK1, RNF34, RYK, SLC36A4, TACR3, THY1, TPH2, UBE2C, USP25, VAX1, WNT7A

Column: NIHMS1554664-supplement-Sup_DataSet_4.xlsx-GO_PD_AB-Unnamed_152
Genes (31): ABCG1, ACP1, ACVR1B, CASP3, CORO1C, CORT, CXADR, EPRS1, FAM161A, FLCN, FZD9, GPR18, HDAC2, HERC5, ID1, LARP1, MTA2, MUC5AC, NCOA2, NGF, OR56A1, PEAK1, PI4K2A, PSMD4, RPA2, SPSB1, TAOK3, TLR9, TRAF6, WWP2, ZFPM2

Column: NIHMS1554664-supplement-Sup_DataSet_4.xlsx-GO_PD_AB-Unnamed_153
Genes (31): CENPS, CSN2, DUSP11, FAM3D, FBXW10, FGF6, FOXO1, GABARAP, IMP4, KLF10, LILRA4, LRRK2, MAPK15, MDM2, NUP85, PELI2, PIRT, PML, PRKCE, PSMB4, PTPRN2, RRAGA, S1PR2, SHC1, STAG1, STAT5B, TENT2, THRA, UBAC2, ZFYVE27, ZNF675

Column: NIHMS1554664-supplement-Sup_DataSet_4.xlsx-GO_PD_AB-Unnamed_154
Genes (30): ARHGDIB, CD109, CSN2, EIF4E2, GID4, GLIS2, IL1B, KLHL40, MYO6, NT5DC4, NTRK3, PCYT1A, PI4KA, PIK3CD, PPP1R1A, PSMC2, SLC25A41, STYX, SVBP, TEX10, THOP1, THRB, TICAM2, TNK1, TNP1, TTLL6, UBE2J1, UQCRQ, VPS8, ZFYVE27

Column: NIHMS1554664-supplement-Sup_DataSet_4.xlsx-GO_PD_AB-Unnamed_155
Genes (29): AP2A1, ARK2C, BTC, CARD16, CREB1, CYP4F11, DGKI, INS, MSGN1, NEUROD6, NME2, NODAL, OR5T1, OS9, PHOSPHO2, PKHD1, PKIB, PLN, RACGAP1, TANK, TBC1D30, TIMP4, TNFSF14, TRAF2, TRMO, UBE2N, ZFHX3, ZFYVE9, ZNF738

Column: NIHMS1554664-supplement-Sup_DataSet_4.xlsx-GO_PD_AB-Unnamed_156
Genes (30): AGT, AUTS2, BBS5, CARD16, CBLC, CCR7, CD1D, CTDSP1, DERL1, DYNC1H1, GH1, HMGN3, JMJD1C, JOSD2, LGR4, MICAL1, MROH2B, N4BP2L2, NCAPD3, NCBP1, NCOR1, PARP10, PINK1, SHH, SLC25A18, SMARCA4, TNKS, WASF1, YES1, ZFYVE9

Column: NIHMS1554664-supplement-Sup_DataSet_4.xlsx-GO_PD_AB-Unnamed_157
Genes (29): ABAT, ARRB2, CCAR2, CCND2, CD1C, CFAP46, CLK2, CSNK1E, CTDSPL, EXOC2, FIBP, INS, MDM2, NOSIP, PDGFA, POU4F2, PPP1R9A, PRKCI, RIPK1, RNF111, RNF26, RPL35, SBDS, SERPINE2, SIAH3, SUN1, TICAM1, TSPYL5, UBXN1

Column: NIHMS1554664-supplement-Sup_DataSet_4.xlsx-GO_PD_AB-Unnamed_158
Genes (29): AGT, ARRB1, CLEC12B, CPNE1, DRC3, DTL, EDN2, FABP1, FLI1, GDPD5, GRB2, HBEGF, HPSE, IGF2BP1, PTPRG, RNF213, RPS6, SIAH2, SKI, SLC25A10, SMO, SPN, SPRY2, TP53, UBE2B, UNCX, USP17L2, USP24, ZFYVE28

Column: NIHMS1554664-supplement-Sup_DataSet_4.xlsx-GO_PD_AB-Unnamed_159
Genes (28): ADGRE2, ANXA5, ATP13A2, BEND6, CD34, CDK5, CFHR1, CHAD, CPTP, CSNK1D, DNMT3A, EIF2AK4, ENOPH1, ERBB4, EVC2, F11R, MTA1, MYO5A, MYSM1, NAPEPLD, OR56A4, PELI3, PINK1, RASGRF2, SERPINE2, SMAD6, TAF8, UBR3

Column: NIHMS1554664-supplement-Sup_DataSet_4.xlsx-GO_PD_AB-Unnamed_160
Genes (28): ANO6, AP2M1, ARFIP1, CARD18, CLK3, CPEB2, DBT, DFFA, FBXW8, IL10, IL5, IQCB1, LHFPL5, MARCHF4, NARS2, PSPH, PTTG1IP, PYDC2, RIPK3, RIT2, SLC35F3, SLF2, SLITRK5, SYNJ1, TNFRSF11A, USP1, VPREB3, ZYX

Column: NIHMS1554664-supplement-Sup_DataSet_4.xlsx-GO_PD_AB-Unnamed_161
Genes (27): ALKBH8, ARRB1, BBS1, BIN1, CD300LG, DRD1, FES, FGF1, FOXA1, FOXH1, HELLS, IGF2BP1, IGLL1, INS, KLHL8, LRPPRC, MYO1C, NLRP3, NSMCE3, PLPP5, RAD17, SH2B1, SIK1, SYTL3, TTC8, UBE2C, UBQLN4

Column: NIHMS1554664-supplement-Sup_DataSet_4.xlsx-GO_PD_AB-Unnamed_162
Genes (26): ABCA1, ABI2, ABRAXAS1, AMFR, CDYL, CHRM5, CLTB, CSF1R, CTSS, DNAJC1, FOXJ1, KIF13B, MARCHF1, PI15, PLPPR1, PRMT3, RAC2, TCP1, THBD, THUMPD2, TRAF6, TRAPPC13, TRPM2, TSC1, UBXN1, WNT4

Column: NIHMS1554664-supplement-Sup_DataSet_4.xlsx-GO_PD_AB-Unnamed_163
Genes (27): ANTXR2, ATP1B2, ATP6V0D1, ATXN7, AVPR1A, CARD18, CEACAM16, CLDN1, EPHB3, GABARAPL1, GATA2, GCHFR, INPP5E, KDM3B, KLF4, MAP3K10, MAPKAPK2, MARCHF6, NPY2R, PDGFRB, PRKN, PROK1, RPS24, SMARCA5, STOML2, UBE2O, UNC119B

Column: NIHMS1554664-supplement-Sup_DataSet_4.xlsx-GO_PD_AB-Unnamed_164
Genes (26): AMER2, ANAPC2, ANXA3, ARRB1, CALM3, CAMK2G, DAPL1, DPCD, DTX3L, ECT2, HNRNPU, LCK, PSMD6, RIPK3, RNF145, RORC, SSB, STARD10, TCN2, TGFBR2, TMBIM6, TMEM107, TMPO, TRAF3, UBE2L3, ZFPM1

Column: NIHMS1554664-supplement-Sup_DataSet_4.xlsx-GO_PD_AB-Unnamed_165
Genes (26): BRSK1, CATSPERE, CHP1, CLEC3B, EPHA10, FEZF2, FOXJ1, GRXCR1, LEF1, LRPAP1, NDEL1, NR0B2, PEX5L, PI15, PRKN, PTPRJ, RAP2B, RB1, RMND5B, RNF152, RYBP, SLIT2, TARDBP, TUB, WDR12, ZC3H12A

Column: NIHMS1554664-supplement-Sup_DataSet_4.xlsx-GO_PD_AB-Unnamed_166
Genes (26): ARHGEF26, ARIH2, BAP1, BMERB1, COPS5, CUL4A, DNHD1, HPGD, INTS14, KDM8, KLHL3, LBP, MON1A, NHLRC1, ORAI2, PDE6H, PLCH2, RAD51B, ROR1, SDCBP, SLC52A2, SNX20, SRD5A1, STRC, TENT2, TRIM21

Column: NIHMS1554664-supplement-Sup_DataSet_4.xlsx-GO_PD_AB-Unnamed_167
Genes (26): ABAT, ATAD2, BCR, CALHM1, CCDC66, CD27, CDC25A, DUSP15, GDF9, ISG15, PAM, PLVAP, PML, PPA2, PPARG, PXK, RNF2, RNF44, RTKN, SHH, SORL1, STEAP1, TBC1D24, TRAPPC9, TWF2, UBE2N

Column: NIHMS1554664-supplement-Sup_DataSet_4.xlsx-GO_PD_AB-Unnamed_168
Genes (25): CAVIN2, CITED2, CTNNB1, CTSB, DCUN1D3, DET1, EGFR, ERG, FBP1, FGF3, GPR157, H3C13, MAP2K5, PARP10, POLR3GL, PPP4C, RNF123, RNF217, SHANK2, SLC36A3, SPTBN1, TMBIM6, TRIM5, TRPM4, YARS2

Column: NIHMS1554664-supplement-Sup_DataSet_4.xlsx-GO_PD_AB-Unnamed_169
Genes (25): ACTG1, ARPC5, COL1A2, CREB3L1, CX3CR1, EPHB4, FRMPD2, GNRH1, LRRK2, MACIR, MAP1LC3B, MLPH, OTUD4, PDS5A, PTPRO, SERPINA10, SHPRH, SLC36A2, SLC7A10, TARBP2, THBS1, TRIM22, TSC1, UBAP1, ZNRF2

Column: NIHMS1554664-supplement-Sup_DataSet_4.xlsx-GO_PD_AB-Unnamed_170
Genes (25): ARRB2, ASB15, CCL25, EDNRA, FOXK1, GRHL3, HTRA1, IGF2R, KRAS, LEF1, LRRTM1, MARCHF8, MFSD2A, NABP2, NELL1, OR13F1, PRM2, PROS1, RAB3GAP1, RNF222, RNF34, RP1L1, SIAH2, STAR, WARS1

Column: NIHMS1554664-supplement-Sup_DataSet_4.xlsx-GO_PD_AB-Unnamed_171
Genes (25): ADORA1, ASB10, AUTS2, BAG5, CBX3, CD27, CFAP91, COL3A1, CRH, FBN1, FSCB, HPS6, INPP1, KDM1B, LGALS3, MEN1, PIF1, PRKG1, RASA4B, SLC18A3, SOS1, SRC, TP53, UBE2E2, WARS1

Column: NIHMS1554664-supplement-Sup_DataSet_4.xlsx-GO_PD_AB-Unnamed_172
Genes (25): APBB2, B2M, CEP120, DNAH2, ELK4, ERRFI1, FBXO25, FURIN, G6PC2, GTF2A2, HBA2, IFNA10, IRAK2, JCHAIN, MAP1A, MAPK7, NTRK1, NTRK2, PELI1, RPL11, SERPINA10, SYT9, TRIM24, TTC3, VCP

Column: NIHMS1554664-supplement-Sup_DataSet_4.xlsx-GO_PD_AB-Unnamed_173
Genes (25): ATF5, BCL10, BHLHE40, CEP43, CHAF1B, FBXL7, GAP43, GOLGA2, HTR7, IQGAP1, OTUD1, PARN, PDE3B, PML, RAP1A, SEPTIN9, SFTPD, SLC6A9, SMAD3, SNX20, TMPRSS6, TOPORS, TTC21B, UCN, UHRF2

Column: NIHMS1554664-supplement-Sup_DataSet_4.xlsx-GO_PD_AB-Unnamed_174
Genes (25): ABRAXAS2, AIRE, ARHGEF2, C2CD2L, CDK10, CRK, CTR9, DRD2, FBXO10, FURIN, HBG2, NCOA3, NOL3, P2RY12, PBK, PEAR1, PRKACB, PRKN, PRSS12, PTPRK, RILP, RPS2, SWAP70, TUT4, WEE2

Column: NIHMS1554664-supplement-Sup_DataSet_4.xlsx-GO_PD_AB-Unnamed_175
Genes (25): ARL13B, CLOCK, COMMD1, DDIT4, DOCK7, EFNA4, HERC4, ITGA2, MTOR, NOB1, NOCT, NOL3, P2RX2, PRPSAP2, PSMC3, PTCH1, PTPRR, PWWP3A, RALB, SLC6A17, SNAI1, UBE2L3, VASN, VAV3, WDR81

Column: NIHMS1554664-supplement-Sup_DataSet_4.xlsx-GO_PD_AB-Unnamed_176
Genes (25): ARRB2, CD320, CX3CR1, DRD3, GRIK2, GRK1, HAVCR2, KLHDC3, KLHL35, LYN, MRNIP, NCF2, PELP1, PRKAR1B, PTPN22, PTPRD, RPTOR, SENP8, SLC25A29, SPOPL, STAT3, SYT12, TRIM69, ZEB2, ZYG11A

Column: NIHMS1554664-supplement-Sup_DataSet_4.xlsx-GO_PD_AB-Unnamed_177
Genes (24): AGBL4, APP, C5AR2, CD36, CUX1, EIF4A3, EXOC8, FNTA, GDNF, GDPD1, HSPD1, IFNA2, KLHL1, LMTK2, MEIOB, PDCD6, ROBO1, RUNX2, SFTPC, SLC22A5, SPTBN2, SUV39H2, TAF10, UBE2H

Column: NIHMS1554664-supplement-Sup_DataSet_4.xlsx-GO_PD_AB-Unnamed_178
Genes (23): AKT1, ANXA1, AXIN2, CFAP73, COL3A1, DUS3L, EMX2, GPER1, HBA1, HNRNPU, IRF1, LDLRAD4, MAP3K7, NKD2, PRTN3, RAB29, RPL11, SNX31, TAL1, UBASH3B, UBE3B, USP54, ZFP91

Column: NIHMS1554664-supplement-Sup_DataSet_4.xlsx-GO_PD_AB-Unnamed_179
Genes (23): ACP4, ADAMTS1, AGT, ARTN, CDK5, CTU1, DCLK2, EFNA1, ENPP3, HBG2, HBM, ING2, MED1, NEUROD1, NHLRC1, P2RX4, PITPNA, RNF144A, SFTPB, SHPRH, SMAD3, TMEM17, WDTC1

Column: NIHMS1554664-supplement-Sup_DataSet_4.xlsx-GO_PD_AB-Unnamed_180
Genes (23): ADAM9, ADRB2, ANP32E, CDH2, CENPB, CLVS1, EGFR, EGLN1, H3-3A, HBE1, HDAC2, IFT140, IPO13, KLF10, LRCH1, MBD6, OTX2, PDE1C, PTK2, RPL11, RPS8, SIAH1, TRIM36

Column: NIHMS1554664-supplement-Sup_DataSet_4.xlsx-GO_PD_AB-Unnamed_181
Genes (23): ANTXR1, ASB15, DHX9, DNAJB13, ECM1, EDNRB, ENSA, FEZ2, GNAQ, HBG1, KIF5B, LDLRAD4, MAFG, MAX, MED21, OTUB1, PELI1, POU2F1, PPP4R1, PYGO2, RAB3GAP2, TRIM72, TSC1

Column: NIHMS1554664-supplement-Sup_DataSet_4.xlsx-GO_PD_AB-Unnamed_182
Genes (23): ALK, ASB10, CD14, EOMES, FBXL2, FBXL22, FGF23, GHRL, HBD, IL6, MAEL, MPPE1, NDRG2, NPNT, OAZ3, PCID2, RAC1, RILPL1, RPS7, SERPINA1, SNX18, USP39, WNT9A

Column: NIHMS1554664-supplement-Sup_DataSet_4.xlsx-GO_PD_AB-Unnamed_183
Genes (23): AHSG, FABP1, IFNA1, IL10, IL6, INSR, KCNC2, LRTM1, MAPKAP1, METTL25B, MFHAS1, NR1D1, PRKAR1B, PTK2, PTPRN2, RMND5A, RPH3AL, SLC26A6, TIMP4, TNIP2, TOPORS, USP19, ZDHHC16
